Source: Rummagene, which extracts columns of genes from supplementary tables. Genes are given as human symbols even where the study used another organism, and not in the table's order.

Genes (6): MSH5 PRB3 GPANK1 BAG6 C6orf47 CLIC1
Column: main.pdf-1-Study_Groups

Paper: PMC10339018
